Gene lists read by software from the paper's tables and supplementary files (Rummagene). Names were converted to human gene symbols, whatever the organism studied; row order is not kept.

Genes (27): DDX60 DTX3L EIF2AK2 HELZ2 HERC6 IFI27 IFI44 IFI44L IFI6 IFIH1 IFIT1 IFIT3 IFITM1 IRF7 IRF9 ISG15 MX1 OAS1 OAS2 OAS3 OASL PARP10 PARP9 RIGI SAMD9L STAT1 XAF1
Column: 41598_2021_96110_MOESM2_ESM.xlsx-SARS-CoV-2_gene_list-A549_GSE147507
Caption: Supplementary Information 2

Genes (73): A2ML1 ADAMTS14 ADM2 ALDH1L2 ALPL ANKRD22 ANO1 APOBEC3A BCL2A1 BNIP5 BPGM CCL20 CCL28 CCL4 CEACAM19 CHAC1 CORO1A CSF3 CXCL1 CXCL11 CXCL3 CXCL5 CXCL6 CXCL8 DAPP1 DEFB4A DEFB4B DHRS2 DUOX2 DUOXA2 EGR4 EMP1 GBP5 HAS2 HBEGF IL17C IL23A IL36G IL6 IVL KRT13 KRT6B KRTAP2-3 LIPG MGAM NTM ODAPH PCK2 PGBD5 PGLYRP4 PRSS2 PSAT1 RAET1L RTKN2 S100A12 S100A7 S100A8 S100A9 SCEL SERPINB2 SLC26A9 SPNS2 SPRR1A SPRR1B SPRR2A SPRR2D SPRR2E SPRR2F SPRR3 STC2 TMPRSS11E TNFRSF9 TUBA1A
Column: 41598_2021_96110_MOESM2_ESM.xlsx-SARS-CoV-2_gene_list-pHAE_GSE_153970
Caption: Supplementary Information 2

Genes (87): ACSS1 ALDH1A3 ALDH3A1 AREG ARFGEF3 ARL14 B3GNT3 B3GNT5 BCL3 C12orf75 C9orf152 CCL20 CD24 CDC42BPG CEACAM6 CHST4 CLDN2 CLDN4 COL17A1 CTSE CXCL1 CXCL3 CXCL5 CXCL6 CXCL8 DEPDC1B DGKA DUOX2 EEF1A2 EHF ELF3 ELOVL7 EPCAM EPS8L3 FUT4 FXYD3 GALNT3 GPRC5A IER3 IL1RN INAVA ITGA2 KRT19 KRT7 LAMC2 LYN LYZ MACC1 MAPK13 MKI67 MMP1 MST1R MUC13 MUC5B NTN4 OSMR PAG1 PDZK1IP1 PIGR PLAUR PLSCR1 PRR15L REG4 SERPINB2 SGPP2 SLC16A3 SLC2A6 SLC37A1 SPINK1 SPINT1 ST14 SYT13 TACSTD2 TC2N TLCD3A TM4SF1 TMC5 TMEM45B TNFRSF11A TNFSF15 TOX3 TRIM15 TSPAN1 TSPAN15 VSIG1 VWA1 ZC3H12A
Column: 41598_2021_96110_MOESM2_ESM.xlsx-SARS-CoV-2_gene_list-Liver_GSE151803
Caption: Supplementary Information 2

Genes (234): ACTBL2 ADGRE5 AGTR1 AMIGO2 ANGPTL4 ANKRD33B ANKS4B ANXA10 AOC3 APCDD1L APLN ARRDC3 ATF3 ATP10A BAAT BARX1 BCL6 BHLHE40 BHLHE41 BIRC3 BMP6 BMPR1B CA12 CA9 CABP5 CASS4 CCL5 CCL7 CCNL1 CD200R1 CD44 CD68 CD83 CDCP1 CDH16 CDK5R1 CFAP43 CHD1 CHD2 CIART CLK4 CMPK2 CPA4 CPM CREBRF CSF1 CSF2RB CSRNP1 CXCL1 CXCL2 CXCL3 CXCL8 CXCR1 CYP1B1 DHX58 DRAM1 DUSP1 DUSP4 DUSP6 EGR2 ELF3 F2RL1 FERMT3 FNDC11 FOS FOSB FOSL1 GAL3ST1 GALNT12 GALNT15 GDF15 GFPT2 GPBP1 GPR87 GREM1 H2BC18 H2BC8 H3C13 HAS1 HAS2 HELZ2 HIVEP2 HLA-E HLF HSPA6 ICAM1 IFI44 IFI44L IFIT2 IFIT3 IFNB1 IFRD1 IL11 IL1A IL1B IL33 IL6 INHBA IP6K3 IPMK IRF1 IRF7 IRF8 ISG15 ISG20 JUNB KCNG1 KCNJ6 KLF10 KLF5 LIF LOX LOXL3 LTA MAFF MAP3K8 MEDAG MICB MLKL MRC1 MRGPRX2 MX1 MYCT1 MYO10 MYRFL NBPF10 NBPF14 NFATC2 NFKB2 NFKBIA NFKBIZ NPC1L1 NPIPB6 NPIPB7 NPIPB9 NR1D1 NR4A1 NR4A2 NR4A3 NR6A1 NT5E NUAK2 NXPE2 OAS1 OAS2 OAS3 OOSP3 OSM PAPPA PARP10 PCDH15 PCK1 PDCD1LG2 PDE10A PDK4 PER1 PER2 PFKFB4 PLA2G4A PLAUR PLOD2 PMAIP1 PPP1R15A PTAFR PTGIS PTGS2 PTPRN PTX3 PXT1 PYY RAB27B RELB RFLNA RGS4 RIGI SAA1 SAMD9 SAMHD1 SBNO2 SELPLG SERPINB8 SERPINE1 SGK1 SGK2 SH2B3 SIX4 SLAMF8 SLC12A8 SLC19A2 SLC20A1 SLC25A25 SLC2A3 SLC2A5 SLC5A3 SNAI1 SOX17 SP100 SPACDR SPDYA SPHK1 SPINT1 SPOCD1 SRGN STC1 STC2 SUCNR1 SUSD3 SYNDIG1L TAF4B TET3 TFPI2 TGIF2-RAB5IF TGM3 TM4SF1 TMED7-TICAM2 TMEM119 TMEM158 TMEM200A TMEM255B TNC TNFAIP3 TNFSF4 TPBG TRAF1 TRIM14 TRIM38 UGCG USP18 VEGFC WNK4 ZBTB2 ZBTB21 ZC3H12A ZSWIM4
Column: 41598_2021_96110_MOESM2_ESM.xlsx-SARS-CoV-2_gene_list-Cardiomyocytes_GSE150392
Caption: Supplementary Information 2

Genes (51): BCL2A1 BIRC3 C1QTNF1 C3 CCL20 CFB COXFA4L3 CSF2 CSF3 CXCL1 CXCL2 CXCL3 CXCL5 HBEGF ICAM1 IFI27 IFITM1 IL36G IL6 INHBA IRAK2 IRF9 KRT6B LIF MMP9 MX1 MX2 OAS1 OAS3 PDZK1IP1 PGLYRP4 PI3 PLAT RHCG S100A7 S100A8 SAA1 SAA2 SERPINA3 SLC6A14 SOD2 SPRR2A SPRR2D SPRR2E TNFAIP2 TNFAIP3 TNFSF14 TNIP1 VNN1 XAF1 ZC3H12A
Column: 41598_2021_96110_MOESM2_ESM.xlsx-SARS-CoV-2_gene_list-NHBE_GSE147507
Caption: Supplementary Information 2

Genes (339): ABL2 ABTB2 ADIRF ADM ADM5 AEBP2 ALDH8A1 ANKRD12 ANKRD49 AOC3 ARC ARHGAP40 ARID3B ARID4B ARL14 ARL5B ARRDC3 ATF3 AURKC B3GNT5 BATF2 BBC3 BCL10 BCL2A1 BCL3 BHLHE40 BHLHE41 BIRC3 BTG1 C11orf96 C9orf57 CCDC13 CCL2 CCL20 CCL4 CCNL1 CCNT1 CCR6 CD200R1 CD274 CDKN1B CEBPB CELF1 CFP CHD2 CHIC2 CLK1 CMPK2 COL2A1 COLEC11 CREB5 CREBRF CRTC2 CSF2 CSRNP1 CXCL1 CXCL11 CXCL2 CXCL3 CXCR4 CYLD CYP1A1 DBP DCAF4L1 DCP1A DDIT3 DDX60 DDX60L DHX58 DIRAS1 DLL1 DNAH17 DRD1 DUSP1 DUSP10 DUSP8 EFNA1 EFNA3 EGR1 EGR2 EPC1 EPSTI1 EREG ESRRB ETS2 F3 FERMT3 FGF18 FILIP1L FLCN FOS FOSB FOSL1 FOXC2 FOXN2 FOXO1 FRS2 GADD45B GBP1 GBP4 GEM GLYAT GMPR GOLGA6C GOLGA7B GRHL1 GUCA1B H2AC15 H2BC18 H2BC21 H4C5 H4C9 HBP1 HDAC9 HELZ2 HERC5 HES1 HIVEP1 HIVEP2 HLA-F HSH2D ICAM4 ICAM5 IDO1 IER2 IER3 IER5 IFI16 IFI27 IFI35 IFI44 IFI44L IFI6 IFIH1 IFIT1 IFIT2 IFIT3 IFITM1 IFITM3 IFNA5 IFNB1 IFNL1 IFNL2 IFNL3 IKZF3 IL11 IL1A IL20RB IL6 INHBA INTS6 IPCEF1 IRAK2 IRF1 IRF7 ISG15 ITGA9 JUN JUNB KCNN1 KDM6B KLF10 KLF11 KLF4 KLF6 KLK14 KLRC2 LAMP3 LDHAL6B LDLRAD4 LGALS9 LIF LMO2 LPA LTB MAFF MAFG MB21D2 MBIP MCTP1 MDM4 MED26 MEX3C MIER1 MMP13 MX1 MX2 MXD1 MYH3 MYSM1 N4BP3 NAV2 NECAP1 NEDD4L NEURL3 NFIL3 NFKB1 NFKB2 NFKBIA NFKBID NFKBIE NFKBIZ NKX3-1 NLRC5 NPC1L1 NR1D1 NR4A1 NR4A3 NSRP1 NTNG2 OAS1 OAS2 OAS3 OASL OTUD3 PARP10 PARP12 PARP14 PARP9 PCF11 PCK1 PER1 PER2 PER3 PIGA PIGR PIM1 PINLYP PLD6 PLEKHA4 PLEKHG2 PLSCR1 PNN PNPT1 POU2F2 PPM1K PPP1R10 PPP1R15A PPP1R15B PPP4R2 PPP4R4 PPTC7 PROM1 PROX1 PRR14 PTX3 RAPGEF4 RASGEF1B RBBP6 RBM48 RBPJ REC8 REL RELB RIGI RIMOC1 RLF RNASEK RSAD2 RSBN1 RSRC2 SALL1 SAMD9 SAMD9L SAMHD1 SCUBE2 SELE SERPINA10 SERPING1 SERTAD2 SERTAD3 SHFL SHOX2 SIX4 SLA SLC17A8 SLC38A4 SLC6A12 SLCO5A1 SNAP25 SNIP1 SOCS1 SOX9 SP110 SRFBP1 STAT2 STAT5A STMN4 SUMO4 TANK TET3 TEX29 THAP1 THEMIS2 TIPARP TNF TNFAIP3 TNFAIP8 TNFRSF9 TNFSF10 TRANK1 TRIM22 UBA7 UBASH3A USP18 USP37 USP43 USPL1 VAMP2 WRAP53 WTAP XAF1 ZBTB10 ZBTB20 ZBTB21 ZBTB43 ZC3H11D ZC3H12A ZC3H4 ZEB2 ZFP36 ZNF12 ZNF121 ZNF14 ZNF143 ZNF211 ZNF267 ZNF280B ZNF292 ZNF436 ZNF547 ZNF555 ZNF57 ZNF627 ZNF654 ZNF77 ZNF79 ZNF830 ZNG1F
Column: 41598_2021_96110_MOESM2_ESM.xlsx-SARS-CoV-2_gene_list-A549-ACE2-MOI2_GSE147507
Caption: Supplementary Information 2

Genes (82): ACAN ACHE ARC ARRDC3 ATF3 BBC3 BCL3 BHLHE41 C11orf96 CCL2 CCL20 CCNL1 CD200R1 CLK1 COL2A1 CREBRF CSRNP1 CXCL1 CXCL2 CXCL3 DBP DDIT3 DLX2 DUSP8 EFNA1 EGR1 EGR2 EGR3 EREG FGA FGB FOS FOSB FOXC2 FST GPR142 H2AC15 H2BC18 H2BC21 H2BC26 HLA-B ICAM1 ICAM5 IER2 IER3 IER5 IL1A IL23A JUNB KDM6B KLF10 LBP LTB MAFF NEURL3 NFIL3 NFKBIA NFKBIE NFKBIZ NR1D1 NR4A1 NR4A3 NTNG2 PCF11 PER1 PPM1E PPP1R15A PPP4R4 PTGS2 RASD1 REL SELE SLCO5A1 TNF TNFAIP3 ZBTB10 ZBTB6 ZC3H12A ZFP36 ZNF57 ZNF596 ZNF77
Column: 41598_2021_96110_MOESM2_ESM.xlsx-SARS-CoV-2_gene_list-A549-ACE2-MOI0_2_GSE147507
Caption: Supplementary Information 2

Genes (99): AGBL4 AMT ANGPT2 ANO8 AREG ARID2 ARPC4-TTLL3 ARVCF ATF3 ATG16L2 AVIL B3GNT5 BCLAF1 CALHM5 CBR3 CD55 CELF6 CSRNP1 CXCL2 CYP2A7 DFFB DIP2B DST DTNBP1 DUSP1 DUSP2 DUSP5 DUSP6 EDN2 EGR1 EGR2 EMP1 ENO3 EXOSC6 FGFBP2 FOS FOSB GADD45B GEM GGT7 GLI1 GOLGA6C GOLGA8A GOLGA8S GON4L GSTT2 HBEGF HCAR1 HEMK1 HES1 HLA-DQA2 IER3 IL6 INHBA ITIH4 JADE2 JUNB KRT6B LASP1NB LAT LMCD1 LMO3 MAP3K8 MGA MRI1 MROH1 MTHFD1L MYH6 NLRC5 NR4A1 NR4A2 PABPC1L PILRA PILRB PIP5K1A POU5F1 PPIL2 PVRIG RAB11FIP1 RASD1 RASD2 RBM3 SEC31B SIK1 SLC25A25 SOCS3 SYNGAP1 TBC1D3B TCIM TNFAIP3 TNNI2 TRAPPC6B VMP1 XAF1 ZBTB24 ZFP36 ZNF208 ZNF233 ZSWIM8
Column: 41598_2021_96110_MOESM2_ESM.xlsx-SARS-CoV_gene_list-CoV1_24H
Caption: Supplementary Information 2

Genes (111): ACAP3 ADAM8 AGER ANKRD23 APBB3 ARHGAP26 ASAH1 ASPG ATAD3B ATAT1 ATG16L2 ATN1 ATXN7 BCLAF1 C1R C1S C1orf162 CAPN3 CCNL2 CENPT CLASRP CPT1B CYP2D6 DMPK DOK3 DUOX1 DUSP1 E2F4 EME2 EXOC3 FADS2 FAM193B FOS FOSB GABRE GEM GGT7 GOLGA6A GOLGA8A GOLGA8F GOLGA8T GON4L GTPBP2 HBS1L HCN3 HEMK1 IGLL1 IL6 ITGB1BP2 ITIH4 JMJD7-PLA2G4B KIFC2 KLF6 LAT LENG8 LIMS3 LPXN MAFF MAMDC4 MAP3K8 MATCAP1 METTL3 MLXIPL MST1 MT1E MTF1 MUC5AC MUC5B MYO1B NFKB2 NFKBID NOC2L NR4A1 NRBP2 PABPC1L PAN2 PAQR6 PARP14 PARP6 PGGHG PILRA PILRB PIM1 PLCH2 PRSS22 PVRIG RAB24 RBM3 RCN3 RGS1 RSKR SALL4 SEC31B SERPINB3 SERPINB4 SHFL SLC23A3 SLC25A35 SMOC1 STAG3 STK38 TAF1C TBC1D3F TNFRSF25 TRMT44 USP36 VEGFA ZMYND8 ZNF207 ZNF251 ZNF692
Column: 41598_2021_96110_MOESM2_ESM.xlsx-SARS-CoV_gene_list-CoV1_48H
Caption: Supplementary Information 2

Genes (151): AIM2 APOBEC3A APOBEC3B APOBEC3G BATF2 BCL2L14 BST2 CABP7 CAPN3 CCDC57 CCNL1 CCR8 CD55 CD86 CGB1 CMTR1 CPEB2 CPT1B CSAG1 CSRNP1 CXCL10 CXCL11 CXCL2 DDX60 DDX60L DHX58 DRD3 DTX3L DUSP1 DUSP5 EDAR EGR1 EGR2 EIF2AK2 EME2 EPSTI1 ETV7 FADS2 FOS GAL3ST1 GBP4 GBP5 GEM GLYCTK GMPR GPR17 GSDMB H2AC17 HERC5 HERC6 HHIP HSH2D IFI27 IFI35 IFI44 IFI44L IFI6 IFIH1 IFIT1 IFIT2 IFIT3 IFIT5 IFITM1 IFNB1 IFNL1 IFNL2 IFNL3 IL10RA IRF7 IRF9 ISG15 ISG20 JUN LAMP3 LGALS9 LMF1 LRRC2 MAP3K8 MAP4K1 MC1R MLKL MT1E MX1 MX2 NKX6-3 NLRC5 NPFFR2 NR1D1 NR4A1 NRG2 NT5C3A NXNL1 OAS1 OAS2 OAS3 OASL PABIR3 PABPC1L PAEP PARP12 PARP14 PILRA PILRB PLA2G4C PLA2G4F PML PNMA3 PNPLA5 PNPT1 PPM1K PPP6R1 PRKCA RAB24 RCC1L RGR RGS1 RIGI RPA4 RSAD2 SAMD10 SAMD9L SAP130 SCTR SETD5 SHFL SIRPB1 SLC15A3 SLC25A28 SLC6A4 SP100 SP110 SSTR2 STAT1 TAGAP TMEM140 TNFAIP3 TNFRSF25 TNFSF13B TOR1B TRA2B TRIM14 TRIM38 TRIML2 UBE2L6 USP18 USP36 WFDC9 XAF1 ZBP1 ZBTB47 ZC3HAV1
Column: 41598_2021_96110_MOESM2_ESM.xlsx-SARS-CoV_gene_list-CoV1_72H
Caption: Supplementary Information 2

Genes (42): BST2 CD55 CXCL10 CYP2D6 EGR1 FADS2 FOS GLYCTK GOLGA8F HERC5 HERC6 IFI27 IFI44 IFI44L IFI6 IFIT1 IFIT2 IFIT3 IFITM1 IRF7 ISG15 MX1 MX2 NKX6-3 NR4A1 NXNL1 OAS1 OAS2 OAS3 OASL PLA2G4F PRAM1 RGR RSAD2 SAMD10 SCAMP4 SCN4A TRIML2 TYROBP XAF1 ZBP1 ZBTB47
Column: 41598_2021_96110_MOESM2_ESM.xlsx-SARS-CoV_gene_list-CoV1_96H
Caption: Supplementary Information 2

Genes (84): AGXT ARRDC4 ATF3 ATP1A3 BHLHE41 BRD4 C11orf96 C20orf141 C2CD4D CEL CLUH CPNE1 CXCL10 CXCL2 CXCL3 DDIT3 DUSP1 DUSP5 DUSP8 EGR1 EGR2 EPHB4 EREG FASN FBXL8 FOS HAS3 HK2 HSPA1A HSPA1B HSPA6 IER2 IER3 IFIT2 IGDCC3 IL17C IL6 JUN KIFC3 LCE1A LCE1E LCE2B LDLR LIF LIPE LRATD2 LRRD1 LTA MAB21L2 MYC NATD1 NID1 NR4A1 OASL OR13D1 PHLDA2 PIM3 PLEKHA4 PML PPP1R3G PRR36 PRSS36 PTGER4 RCOR1 RHOF S1PR3 SERPINB9 SF3A1 SF3A2 SLC22A23 SLC25A25 SPATA21 SSX2 TICAM1 TMEM151A TNFAIP3 TRIB1 TRIM14 TRIM25 TSPAN18 ZC3HAV1 ZFP36 ZMIZ1 ZNF319
Column: 41598_2021_96110_MOESM2_ESM.xlsx-MERS_gene_list-MERS_24H
Caption: Supplementary Information 2

Genes (155): ADPRS APOL3 APOL6 ARL14 ATP1A3 BACH2 BATF2 BCL2L14 BLZF1 BRIP1 BST2 C19orf12 CD274 CEACAM1 CMPK2 CMTR1 CPEB2 CXCL10 CXCL11 CXCL9 CXCR3 DDX60 DDX60L DESI1 DHX58 DTX3L DUSP5 EIF2AK2 EPSTI1 EREG ETV7 FBXL8 FBXO39 FBXO6 FOS FRMD3 GARIN1B GBP1 GBP4 GBP5 GMPR GTPBP2 H3C2 HDX HELZ2 HERC5 HERC6 HKDC1 HLA-E HSH2D HSPB9 IFI35 IFI44 IFI44L IFIH1 IFIT2 IFIT3 IFIT5 IFITM2 IFITM3 IFNB1 IFNL1 IFNL2 IFNL3 IL22RA1 IRF7 IRF9 ISG20 JAK2 KLF6 KLHDC7B KRT24 LAMP3 LGALS9 LMO2 MAFF MAP3K9 MLKL MX1 MX2 MXD1 MYD88 NLRC5 NOCT NOD2 NR1D2 NT5C3A NTNG2 NUB1 NUPR1 OAS2 OAS3 OASL OVOL1 PARP10 PARP12 PARP14 PARP9 PCGF5 PHF11 PHLPP2 PLEK2 PLEKHN1 PNPT1 PPM1K PPP1R15A PPP2R2A PRR36 RABGAP1L RASGRP3 RBM11 RHOF RIGI RIPK2 RNF213 RTKN2 SAMD9 SAMD9L SAMHD1 SCO2 SLC15A3 SLC22A23 SLC25A28 SMCHD1 SOCS1 SP100 SP110 SP140 SP140L SP6 SPATS2L SSX2 STARD5 STAT1 SUSD3 TAGAP TAP1 TDRD7 THEMIS2 TNFSF13B TOR1B TRANK1 TRIM21 TRIM22 TRIM5 TYMP UBE2L6 USP18 WARS1 XAF1 XRN1 ZBP1 ZC3HAV1 ZNF385C ZNFX1
Column: 41598_2021_96110_MOESM2_ESM.xlsx-MERS_gene_list-MERS_48H
Caption: Supplementary Information 2

Genes (66): APOL1 BATF2 CCL3 CDCP1 CMPK2 COXFA4L3 CSF3 GBP1 GBP5 HELZ2 HERC5 HLA-F HSH2D IFI16 IFI27 IFI35 IFI44 IFI44L IFI6 IFIH1 IFIT1 IFIT2 IFIT3 IFITM1 IFNB1 IFNL1 IFNL2 IRF7 ISG15 LAMP3 LMO2 MMP1 MT2A MX1 MX2 MYH15 NLRC5 OAS1 OAS2 OAS3 OASL PARP10 PARP12 PARP9 PLEKHA4 PSMB9 RIGI RSAD2 RTP4 S100A9 SAMD9L SAMHD1 SHFL SMTNL1 SOCS1 SP110 STAT1 STAT2 THEMIS2 TMEM158 TRANK1 TRIM22 TYMP UBA7 USP18 XAF1
Column: 41598_2021_96110_MOESM2_ESM.xlsx-RSV_gene_list-A549-RSV
Caption: Supplementary Information 2

Genes (42): AOC2 BIRC3 CACNA2D1 CCL5 CMPK2 CXCL10 DDX60 DDX60L DTX3L EFNA2 HELZ2 HERC5 HSPA6 IFI27 IFI44 IFI44L IFI6 IFIH1 IFIT1 IFIT2 IFIT3 ISG15 ITGA7 MAFB MX1 MX2 NEURL3 OAS3 OASL PTX3 PYGM RASD1 RNASE7 RSAD2 SEL1L SERPINB10 SLC7A11 TFRC TNFAIP3 TNFAIP6 XAF1 ZBED6
Column: 41598_2021_96110_MOESM2_ESM.xlsx-IAV_gene_list-NHBE-IAV
Caption: Supplementary Information 2

Paper: PMC8376961
